Paper: PMC8129531 (part 3 of 4)
Source: Rummagene, which extracts columns of genes from supplementary tables. Genes are given as human symbols even where the study used another organism, and not in the table's order.

Column: Table_1.xlsx-MRCs_FW-HGNC_ID
Caption: clusters, which are defined by the correlative co-expression of a list of marker genes (**Supplementary Table 1**)  Click here for additional data file
Genes (401): ABCB1, ABR, ACAT1, ACER3, ACO2, ACSS1, ACSS2, ACTG1, ACTN4, ACVR1B, ADGRF1, ADSS2, AFDN, AGR3, AHNAK, AKAP13, AKAP9, AKT2, ALDH6A1, AMOTL2, ANXA3, APBB2, APEH, APOC1, APOD, APOE, APOLD1, ARHGAP32, ARHGAP6, ARHGEF12, ARRDC3, ATP1A1, ATP1A3, ATP1B1, ATP2A2, ATP5F1A, ATP5F1B, ATP5MC3, ATP8B1, BAZ2B, BCAT1, BICD2, BLTP3B, CAMK1, CAMK1D, CAMK1G, CAMSAP3, CAPN9, CAPNS1, CARNS1, CAST, CCDC88A, CCND2, CD40, CD74, CDC42BPA, CDK18, CEPT1, CFTR, CGNL1, CHD2, CHD4, CHKA, CIRBP, CKB, CLDN4, CLDN8, CMPK1, CNN2, COL1A1, COL1A2, COL4A1, COQ4, COX4I1, COX5B, CPEB4, CPNE8, CPT1A, CS, CSDC2, CST3, CTSK, CUL9, CYBA, DAZAP1, DBNL, DDX21, DDX5, DENND2D, DENND4C, DIAPH1, DLD, DLL4, DLST, DMRT2, DNAJC16, DPF1, EEF1A1, EFHD2, EFNA5, EHD1, EHD4, ELF3, ELOVL1, ELOVL7, ENO1, EPDR1, EPPK1, ERMP1, ESRP1, ESYT2, EXOC3L2, EZR, F3, FAM149B1, FCSK, FLNA, FMNL1, FNBP1L, FOXI1, FOXP1, FZR1, GAPDH, GAPVD1, GATA2, GATA3, GBP1, GCM2, GCNT4, GFPT2, GIMAP7, GM2A, GNAI2, GOLGA4, GOT1, GPATCH8, GPCPD1, GPR61, GPRC5C, GRPEL2, GRTP1, GSAP, GSPT1, GUCY2C, HADHB, HBE1, HBZ, HEPACAM2, HIP1R, HK1, HLA-DQA1, HLA-DQB1, HNRNPM, HNRNPUL1, HOOK1, HPS4, HSD17B12, HSDL2, HSPA8, HYAL2, ID1, ID2, IDH2, IDH3G, ILDR1, IMMT, IQCB1, IQGAP2, ITGB1, ITM2B, KARS1, KATNA1, KCNJ15, KIF21A, KMT2C, KRT14, KRT18, KRT8, LAPTM4A, LARP4, LDHB, LIMA1, LMNA, LMO7, LPCAT1, LRBA, LRRFIP1, LYG2, MADD, MAL, MAPKAP1, MARK2, MAST4, MAT2A, MAVS, MAX, MCAM, MDH1, MDH2, MPC1, MPC2, MPHOSPH8, MTSS1, MTX2, MYL6, MYO10, MYO19, MYO1B, MYO1C, MYO6, NCKAP1, NDRG2, NDRG3, NDUFV3, NECTIN2, NEDD4L, NEURL1, NEURL4, NF2, NFAT5, NFIX, NFKBIZ, NFYC, NIBAN1, NIPSNAP2, NNT, NQO1, NRBP1, ODC1, OGT, OSBP2, PAFAH1B1, PALS1, PAWR, PCDH17, PCSK5, PDE4B, PDHA1, PDHB, PDK2, PDK4, PDZD8, PFKP, PFN1, PHYHIPL, PIK3R1, PIK3R3, PINLYP, PITPNC1, PKN1, PKN2, PLEKHA6, PLP2, PNN, PNPLA6, PNRC2, PPARGC1B, PPP1R13L, PPP1R1B, PPP1R37, PPP2R5A, PPTC7, PRKAA2, PRKCH, PRKD3, PRLR, PROSER2, PRSS27, PSAP, PSME4, PTMA, PTPN22, PTPRF, RAB6A, RABEP2, RALGAPA2, RAPGEF5, RASSF3, RBMS1, RBMX, RFX7, RGL2, RGS17, RHCG, RHOA, RICTOR, RNH1, RPL10A, RPL11, RPL13, RPL13A, RPL14, RPL15, RPL18, RPL22, RPL23, RPL23A, RPL24, RPL26, RPL27A, RPL28, RPL31, RPL34, RPL36A, RPL37, RPL37A, RPL39, RPL7, RPL7A, RPLP0, RPLP1, RPLP2, RPS11, RPS12, RPS13, RPS15, RPS15A, RPS16, RPS19, RPS20, RPS25, RPS26, RPS27, RPS28, RPS3, RPS5, RPS6, RPS6KB1, RTN1, RUNX3, S100A10, S100A14, SAMM50, SAT1, SCRIB, SDC2, SEMA4F, SESN3, SETDB1, SF3B1, SGK2, SH3BGRL3, SIK2, SLC12A2, SLC22A23, SLC25A22, SLC25A23, SLC25A3, SLC25A6, SLC2A1, SLC2A4, SLC4A1, SLC6A6, SLC9A3, SLCO2B1, SLK, SNRNP70, SNX13, SOD2, SPARC, SPINK1, SPNS2, SRGAP3, SRP72, SRSF5, SSTR5, ST14, STAT1, STK40, STXBP5, SWAP70, TBC1D10A, TBC1D4, TENT4B, TEX264, THRB, TMPRSS4, TMSB10, TMX2, TNPO1, TNS3, TOB1, TOMM70, TOP1, TP53BP2, TP53INP2, TRAF6, TRIB2, TRIM35, TRIM52, TRIP10, UPK3A, UQCRC1, USPL1, UTRN, VDAC2, VDR, WLS, WNK4, ZFP36L1, ZG16

Column: Table_1.xlsx-T_Cells-HGNC_ID
Caption: clusters, which are defined by the correlative co-expression of a list of marker genes (**Supplementary Table 1**)  Click here for additional data file
Genes (215): ABCA12, ABCB1, ACAP1, ACVR2A, ADGRF1, AFDN, AHCYL2, AHNAK, AKAP13, AKAP9, ANXA3, APOE, APOLD1, APP, ARHGAP27, ARHGAP35, ARHGAP45, ARHGAP9, ASAP2, ASXL2, ATP8B1, B4GALT1, BCAM, BCL2L14, BICD2, BNIPL, BTG1, CALD1, CALM3, CARD11, CASP6, CCND1, CD164, CD3E, CD40, CD6, CD74, CDC42BPA, CDC42BPB, CELF2, CERS2, CGNL1, CLDN4, CLDN7, CLIC1, CNBP, COL1A1, COL1A2, COL4A1, CORO1A, CPNE8, CPT1A, CTNNA1, CXADR, CYBA, CYRIA, DBNL, DDX5, DEF6, DENND2D, DGKH, DHRS13, DIAPH1, DIAPH2, DLG1, DSG2, DSP, EIF3CL, ELF3, EML3, EPAS1, EPCAM, EPPK1, ERBIN, ESRP1, ESYT2, ESYT3, EVPL, EZH2, EZR, F3, FAM133B, FBRSL1, FBXO8, FERMT3, FLOT2, FMNL1, FNBP1, FYN, GATA2, GATA3, GBP1, GFPT2, GIT2, GOLGA4, GPR52, GRAMD4, GRHL1, HEXB, HIP1R, HLA-DQA1, HLA-DQB1, HSD17B12, HYAL2, ID1, ID3, IL2RG, IL36R, ILDR1, ITGAE, ITGAL, ITGB1, ITGB2, ITM2B, ITPR2, KIAA1217, KMT2A, KRT14, KRT8, LCP1, LCP2, LDLR, LIPH, LMO7, LPXN, LRRFIP1, MAGI1, MAP4K2, MID1IP1, MORC4, MR1, MYO1B, MYO6, NECTIN2, NET1, NEURL1, NFIB, NFIX, NFKBIA, NFKBIZ, NOM1, NOP56, NQO1, NRBP1, NRG4, PABPN1, PARP4, PAWR, PAX1, PDE4B, PFN1, PINLYP, PKN2, PLK3, PPP1R13L, PROSER2, PRSS27, PRSS33, PTPN4, PTPRC, PTPRF, PTTG1IP, QKI, RCSD1, RHBG, RHCG, RHOF, RNF128, RNF213, RNH1, RORA, RPL3, RPS6KA1, RTN1, RUNX3, SAMD9, SCEL, SDC2, SEMA4F, SERBP1, SESN1, SGK2, SH2D2A, SIK1, SLC6A6, SLC9A3, SLCO2B1, SORT1, SPARC, SPINK1, SPINT1, SPINT2, SPNS2, STAT4, STK10, STRN, TASOR2, TBC1D10C, TCF7, TEAD3, TFRC, TNIP1, TP53INP2, TRAF3IP3, TRAF4, TRIM39, TTC39A, TXNIP, TYK2, U2SURP, URGCP, WAS, ZFC3H1, ZFP36L1, ZG16

Column: Table_1.xlsx-Epithelial_Cells_1-HGNC_ID
Caption: clusters, which are defined by the correlative co-expression of a list of marker genes (**Supplementary Table 1**)  Click here for additional data file
Genes (143): ABCA12, ABCC3, ABO, ADGRL2, AFAP1L1, AGR3, AHNAK, ALOXE3, APOC1, APOE, ARHGAP23, ARHGDIA, ASS1, ATL3, ATP1A1, ATP1A3, ATP1B1, ATP8A2, BCL11A, CANX, CAST, CAVIN2, CCL19, CCL28, CDH1, CDH26, CEACAM20, CEBPA, CGNL1, CIRBP, CLDN4, CLDN7, CLIC1, COL1A1, COL1A2, COL4A1, CPAMD8, CSTB, DDR1, DDX21, DHRS13, DLG1, DSG2, DSP, EEF2, EFS, EIF4A1, EPCAM, EPPK1, ERBB2, ERBB3, ERLIN1, ESYT2, FAT2, FBXO8, FMNL1, FOXI1, FXYD3, GBP1, GDPD2, GDPD3, GIMAP7, GJB4, GPA33, GRHL1, GRHL3, H3-3A, HBE1, HBZ, HSD17B12, HSP90AB1, HSPA8, ITGB1, JAG1, KITLG, KRT14, KRT8, LARP1, LRP10, LTB4R, LYG2, MACF1, MAL, MDH1, METAP2, MLEC, MYO5B, NET1, NFIB, NFIX, NFKBIZ, NOP56, NOTCH1, PABPC1, PAX9, PDCD4, PERP, PKP3, POF1B, PPARGC1B, PRKCH, PROSER2, PRSS27, PTPN22, RBBP8NL, RBM38, RHCG, RNH1, RPL5, RPSA, S100A10, S100A14, SDC3, SERBP1, SET, SH2D3A, SH3BGRL3, SIK1, SLC9A3, SLCO2B1, SNRPB, SOX4, SPARC, SPATA13, SPNS2, SPTBN2, SPTLC2, STT3B, SYNE2, TEAD3, TFAP2C, TKT, TLN1, TMA7, TMEM131L, TP63, TRAF4, USP10, VGLL4, VSIG10, ZBTB10, ZFP36L1, ZG16

Column: Table_1.xlsx-Goblet_Cells-HGNC_ID
Caption: clusters, which are defined by the correlative co-expression of a list of marker genes (**Supplementary Table 1**)  Click here for additional data file
Genes (238): ABCA12, ACTG1, ACTN4, ADGRF1, ADRA2A, AKAP9, ALOXE3, ANGPTL5, ANXA2, ANXA3, APOE, ARF5, ARFGAP3, ARFGEF2, ARFGEF3, ARHGAP35, ATP1A1, ATP1B1, ATP2A2, ATP8A1, ATP8A2, ATP8B1, B4GALT1, BHLHE40, BICD2, CAMK1, CAMK2G, CAMSAP3, CAPN2, CAPN5, CASZ1, CCDC3, CCL19, CCND1, CCNL1, CD63, CD74, CD81, CDC42BPA, CEBPA, CEPT1, CHKA, CIRBP, CLASP1, CLDN3, CLDN4, CLDN8, CLIC1, CMPK1, COL1A1, COL1A2, COL4A1, COPA, CPD, CRACDL, CREB3L4, CREBRF, CRYBG2, CYBA, DAGLA, DENND2D, DLG1, DST, EDEM3, EEF1A1, EGFR, ELAPOR1, EML2, EPAS1, EPB41L2, EPRS1, EPS8L1, ESRP1, EVPL, F3, FBXO11, FEV, FLNA, FLVCR2, FMNL1, FOXN2, FRYL, FTH1, GAB2, GALE, GALNT7, GALNT8, GATA2, GATA3, GATD3, GBP1, GCM2, GCNT4, GFPT2, GFUS, GNA11, GNAI3, GNE, GOLGA2, GOLGA4, GOLM2, GRHL1, GRTP1, HEATR5B, HEPACAM2, HIPK2, HLA-DQA1, HLA-DQB1, HOOK1, HSD17B12, HSPA8, ID2, IFI30, IGF2R, IL17RC, ILDR1, IP6K2, ITPKA, ITPR3, ITPRID2, KDELR3, KIT, KLF4, KRT14, LARP4B, LDLR, LENG8, LIPH, MAGI1, MAPT, MCF2L, MFSD6, MGAT4A, MID1IP1, MUC5AC, MYH9, MYO18B, MYO1B, MYO5C, MYOF, NACC2, NECTIN2, NET1, NEURL1, NUPR1, OGT, OSBPL9, P2RX1, P4HB, PACSIN3, PARP4, PBXIP1, PDE4B, PDIA4, PDIA5, PDXDC1, PGAP1, PHAF1, PIK3R3, PINLYP, PKN1, PKN2, PLD1, PLEC, PLEKHA6, PLEKHA7, PLOD1, PPARGC1B, PPFIBP2, PRKCH, PROSER2, PRSS27, PRSS33, PTBP1, PTPN22, QKI, RAB27A, RAB27B, RAB3D, RABEP2, RAP1GAP, RAPGEF5, RBM5, RBMS1, RCN1, RGL2, RGS14, RHBG, RHCG, RNH1, RPL32, RPS3, RRBP1, RTN1, SCARB2, SCRIB, SF3B1, SGK2, SGSM1, SLC44A4, SLC8B1, SLC9A3, SLCO2B1, SLK, SPAG1, SPARC, SPDEF, SPIRE1, SPNS2, SRRM1, SRSF11, ST14, ST6GALNAC1, SYTL2, TAGLN2, TARDBP, TEAD3, TFRC, TM9SF3, TM9SF4, TP53INP1, TPD52, TPM4, TPT1, TRIM52, TRPM4, TTC39A, TXNDC5, UBAC1, UTRN, VPS13C, WDR26, WNK4, WWTR1, ZFC3H1, ZG16, ZMYND8, ZSWIM6

Column: Table_1.xlsx-Non-differentiated_Cells-HGNC_ID
Caption: clusters, which are defined by the correlative co-expression of a list of marker genes (**Supplementary Table 1**)  Click here for additional data file
Genes (334): ABCC3, ABO, ACSBG2, ACTN4, ADAM9, ADGRF1, AFDN, AGR3, AHNAK, ALCAM, ALDH16A1, ALDH3B1, ANKH, ANO9, ANXA3, APOC1, APOE, APOLD1, ARHGAP27, ARHGAP28, ARHGAP35, ATP1A1, ATP1A3, ATP1B1, ATP5F1B, ATP8B1, B2M, B4GALT1, BCAM, BCL11B, BCL2L12, BTG1, CALD1, CAPN9, CASP6, CAST, CCL19, CCL20, CD40, CD59, CD74, CD81, CDC42BPA, CDKN2B, CEACAM20, CIRBP, CLDN4, CLDN7, CLIC1, CLMN, COL1A1, COL1A2, COL4A1, CPT1A, CRYBG2, CST3, CXADR, CYBA, CYBB, DAAM1, DBNL, DGKQ, DHRS13, DIAPH2, DLG1, DSG2, DSP, EDEM1, EEF1A1, EEF1B2, EEF1G, EHF, EIF3F, ELF3, ELOVL1, ELOVL6, ELOVL7, EML1, EPCAM, EPPK1, EPS15L1, EPS8L1, ERBB3, ESYT2, ESYT3, EVPL, EZH2, EZR, F11R, FAM167A, FBXO8, FLNA, FMNL1, FOXI1, FTH1, GALNT2, GALNT4, GALNT8, GATA2, GBP1, GFPT2, GGT5, GIMAP7, GLO1, GLS, GPRC6A, GRAMD1C, GRHL1, GRHL3, GRK5, HBE1, HBZ, HIP1R, HLA-DQA1, HLA-DQB1, HPGD, HSD17B12, HSP90AB1, HYAL2, ID2, IDH2, IFI30, IFI35, IL15RA, IL17RC, ITGB1, JUN, KARS1, KHNYN, KIAA1217, KITLG, KRT14, KRT18, KRT8, LAMC1, LARP1, LDHB, LDLR, LIPH, LMNA, LMO7, LYG2, LYPD2, MAGI1, MAGI3, MAL, MAP4K2, MAP7D1, MCTP2, MDH1, MEDAG, MGAT4A, MID1IP1, MNMIP1, MOSPD2, MR1, MSRB1, MXD4, MYL9, MYO1B, MYO5B, MYO9B, NECTIN2, NFIB, NFIX, NFKBIZ, NQO1, NRBP1, NRG4, NT5C2, NUCLEOLIN, PARP9, PAX9, PDE4B, PFN1, PIM1, PINLYP, PLAAT4, PLCB3, PLCXD1, PNP, PNRC2, POF1B, PPARGC1B, PPL, PPP1R13L, PRKCI, PROSER2, PRRG2, PRSS27, PRSS33, PTGS2, PTMA, PTP4A2, PTPN21, PTPRF, PTTG1IP, RAB11A, RACK1, RBMS1, RETREG1, RHBG, RHCG, RHOA, RND2, RNF128, RNH1, RPL10, RPL10A, RPL11, RPL12, RPL13, RPL13A, RPL14, RPL15, RPL17, RPL21, RPL22, RPL22L1, RPL23, RPL23A, RPL24, RPL26, RPL27, RPL27A, RPL28, RPL3, RPL31, RPL32, RPL34, RPL35A, RPL36, RPL36A, RPL37, RPL37A, RPL38, RPL39, RPL4, RPL5, RPL6, RPL7, RPL7A, RPL8, RPL9, RPLP0, RPLP1, RPLP2, RPS10, RPS11, RPS12, RPS14, RPS15, RPS15A, RPS16, RPS17, RPS18, RPS19, RPS2, RPS20, RPS21, RPS23, RPS24, RPS25, RPS26, RPS27, RPS27A, RPS28, RPS3, RPS3A, RPS4X, RPS6, RPS7, RPS8, RPSA, S100A10, SACK1C, SAMD12, SCEL, SDC2, SECISBP2L, SEMA4F, SESN1, SGK2, SH3YL1, SIK1, SLC22A17, SLC25A3, SLC25A6, SLC2A1, SLC35E2B, SLC4A4, SLC9A3, SLK, SNAP23, SNRNP70, SORT1, SPARC, SPINK1, SPINT1, SPINT2, SPIRE1, SPNS2, STAP2, STAT1, STK10, STRN, TAGLN2, TAPBP, TARDBP, TCF3, TEAD3, TENT5A, TLCD4, TLN1, TMEM59, TMSB10, TNIP1, TNRC6C, TRIM35, TRIM39, TRIM52, TTC39A, UAP1, UBA52, URGCP, VAMP8, VPS4B, VSIG10, WIPF2, WWC1, YBX1, ZCCHC2, ZDHHC9, ZG16

Column: Table_1.xlsx-Vascular_Cells_2-HGNC_ID
Caption: clusters, which are defined by the correlative co-expression of a list of marker genes (**Supplementary Table 1**)  Click here for additional data file
Genes (297): ABCA12, ABCB1, ACTN4, ACVR2A, ADAM9, ADGRF1, ADRB3, AEBP1, AGPS, AGRN, ALCAM, ANXA3, APOC1, APOE, APP, ARFGEF2, ARHGAP28, ARHGAP35, ATP1A1, ATP1B1, ATP5F1B, ATP5MF, ATP8B1, B2M, BAMBI, BCAM, BICD2, BMPER, CASP10, CASP6, CAST, CCDC186, CCDC80, CCND1, CD40, CD59, CD74, CDKN1B, CDKN2B, CERS2, CIRBP, CLDN4, CLIC1, CNBP, CNKSR1, COL1A1, COL1A2, COL4A1, COL4A5, COL4A6, CPT1A, CRIM1, CRYBG2, CXADR, CYBA, CYP1B1, CYP27A1, DAG1, DDX21, DLC1, EEF1B2, EEF1D, EEF1G, EFHD2, EFNA1, EIF3CL, EIF3F, ELF3, ELOVL7, EPAS1, EPHB3, ESYT2, EVPL, EZH2, EZR, F11R, F2RL1, F3, FA2H, FAU, FBXO8, FMN1, FOXI1, FTH1, GALNT8, GATA2, GATA3, GBP1, GGT5, GIMAP7, GJB4, GPRC6A, GRHL3, GRK5, HBE1, HBZ, HIP1R, HIPK2, HLA-DQA1, HLA-DQB1, HNRNPA1, HSP90AB1, HSPA8, ID1, IDH2, IL20RA, IRF1, ITGA6, ITPKC, KARS1, KRT14, KRT8, LAMA5, LAMC1, LARP1, LDHB, LDLR, LIPH, LMO7, MAL, MAP4K2, MAP7D1, MCTP2, MDH1, MEF2D, MICAL2, MID1IP1, MMP1, MOSPD2, MR1, NACA2, NECTIN2, NET1, NFIB, NFKBIA, NFKBIZ, NKX3-1, NOP56, NQO1, NRG4, NUCLEOLIN, OSBPL2, PAPSS2, PAX9, PDZD8, PFN1, PITPNC1, PLA2G4F, PLEKHA6, PMEPA1, PPARG, PPARGC1B, PPL, PPP1R13L, PRKCH, PRKCI, PROSER2, PRSS27, PRSS33, PSD2, PTMA, PTP4A2, PTTG1IP, RACK1, RASGRP1, RBMS1, RETREG1, RHAG, RHBG, RHCG, RHOA, RNH1, RPL10, RPL10A, RPL11, RPL12, RPL13, RPL13A, RPL14, RPL15, RPL17, RPL18, RPL21, RPL22, RPL22L1, RPL23, RPL23A, RPL24, RPL26, RPL27, RPL27A, RPL28, RPL29, RPL3, RPL31, RPL32, RPL34, RPL35, RPL35A, RPL36, RPL36A, RPL37, RPL37A, RPL39, RPL4, RPL5, RPL6, RPL7, RPL7A, RPL8, RPL9, RPLP0, RPLP1, RPLP2, RPS10, RPS11, RPS12, RPS13, RPS14, RPS15, RPS15A, RPS16, RPS17, RPS18, RPS19, RPS2, RPS20, RPS21, RPS23, RPS24, RPS25, RPS26, RPS27, RPS27A, RPS28, RPS29, RPS3, RPS3A, RPS4X, RPS5, RPS6, RPS7, RPS8, RPSA, RTN1, S100A4, SAT1, SCEL, SCUBE2, SDC2, SECISBP2L, SERBP1, SESN1, SGIP1, SH2D3A, SKIL, SLC14A1, SLC25A29, SLC25A3, SLC25A6, SLC2A1, SLC35E2B, SLC37A1, SLC39A14, SLC4A4, SLC9A3, SLCO2B1, SLK, SORT1, SPARC, SPINK1, SPINT2, SPON1, STK10, STK40, STRN, SYNE3, TARDBP, TCF7L1, TEAD3, THRB, TIMP3, TINAGL1, TMEM59, TMSB10, TPT1, TRAF4, TRIM16, TRIM35, TRIM39, TTC39A, UBA52, VMP1, WNK2, YBX1, ZDHHC9, ZG16

Column: Table_1.xlsx-Vascular_Cells_3-HGNC_ID
Caption: clusters, which are defined by the correlative co-expression of a list of marker genes (**Supplementary Table 1**)  Click here for additional data file
Genes (348): ABCA1, ABCA12, ABCB1, ACE, ACTG1, ACVR1, ACVRL1, ADAMTSL5, ADGRD1, ADGRF1, AKAP9, ANO5, ANXA1, ANXA3, AOPEP, APLP1, APOLD1, APP, ARHGAP35, ATP11C, ATP1A1, ATP1B1, ATP8B1, BAZ2B, BCAR3, BCL2, BCL2L14, BIRC2, BNIPL, BTG1, C1QTNF1, C4B, CA2, CALCRL, CALD1, CASP6, CAST, CCDC186, CCND1, CCND2, CCNI, CCNL1, CD248, CD34, CD40, CD81, CDC14A, CDH1, CDH5, CDO1, CFL1, CGNL1, CLDN19, CLDN4, CLDN7, CLIC1, CLIC4, COL12A1, COL15A1, COL16A1, COL1A1, COL1A2, COL23A1, COL4A2, COL5A1, COL5A2, COL6A1, COL6A2, COL6A3, COL6A6, COXFA4, CPT1A, CPXM1, CREBRF, CRIP1, CSGALNACT1, CTSB, CTSH, CXADR, CXCL14, CYBA, DAZAP2, DBN1, DBNL, DCN, DDX5, DENND2B, DLG1, DLX1, DLX2, DLX5, DSG2, EBF2, EBF3, ECE2, EDNRA, EEF1A1, ELF3, ELOVL7, EMILIN1, EPCAM, EPPK1, EPS8L1, ERBIN, ESAM, ESRP1, ESYT2, ETNK1, ETS1, EVPL, EZR, FARP1, FBN2, FBXO8, FERMT2, FHL1, FKBP1B, FLI1, FLNA, FMNL1, FN1, FOXF1, FRMD6, FTH1, GBP1, GFPT2, GLI3, GOLGA4, GPATCH8, GPCPD1, GRHL1, GRN, GSAP, HBE1, HBZ, HEG1, HEXB, HIPK2, HLA-DQA1, HLA-DQB1, HLF, HSD17B12, HSPG2, HTRA1, HYAL2, HYAL4, ID1, ID2, ILDR1, INPP4B, IPMK, IRF1, ITGA1, ITGA5, ITGB1, JAM3, KCNH2, KCTD1, KIAA1217, KLF2, KRT14, KRT18, KRT8, LAMC3, LDLR, LDLRAP1, LIMD2, LIPH, LITAF, LMO4, LMO7, LPL, LRP5, LRRC32, LTBP1, LUZP1, MACF1, MAN2A1, MARVELD1, MDK, MECOM, MGLL, MID1IP1, MINK1, MPZL2, MR1, MSX1, MUSTN1, MXRA5, MXRA8, MYH11, MYH9, MYL6, MYL9, MYO1B, MYO6, NDNF, NECTIN2, NET1, NFIX, NFKBIZ, NID1, NPR3, NRP2, NUAK1, OGT, OSTF1, PALLD, PAX1, PDE4B, PDGFRA, PDZD8, PECAM1, PFN2, PGAP1, PGRMC1, PIK3R1, PINLYP, PITPNC1, PKD1, PKN2, PLEC, PLEKHG4B, PLK2, PLPP2, POSTN, PPARGC1B, PPIA, PRKCH, PROSER2, PRSS27, PRSS33, PRX, PTMA, PTP4A2, PTPN22, PTPRG, PTPRK, PTPRS, PTTG1IP, RAB31, RAI14, RALGAPA1, RBPMS2, RGL2, RHAG, RHBG, RHCG, RNF128, RNH1, RPL11, RPL17, RPL18, RPL21, RPL22, RPL23A, RPL26, RPL28, RPL35, RPL37, RPL37A, RPL38, RPL39, RPLP1, RPS11, RPS12, RPS14, RPS15A, RPS17, RPS20, RPS21, RPS24, RPS27A, RPS5, RPS8, RSRP1, S100A10, S100A4, S1PR1, SCEL, SCRIB, SDC3, SELENON, SEMA4C, SEMA4F, SERINC1, SH3PXD2A, SIK1, SLC14A1, SLC25A22, SLC6A2, SLC6A6, SLC6A7, SLC9A3, SLIT1, SLIT3, SLK, SMAD6, SMAD7, SMURF2, SORL1, SORT1, SOX21, SPINK1, SPINT2, SPON1, SPTBN1, ST14, STAT1, SYNGR2, SYNPO, TAGLN, TBX2, TGFB1, TGFBI, TGM2, THBS1, THRB, TIMP3, TJP1, TLCD4, TLN1, TMEM88, TMSB10, TNFRSF10B, TNFRSF21, TNN, TNRC6C, TNS1, TNS2, TPM4, TPT1, TRAF4, TRIM39, TTC39A, TUBB, TUBB4B, UBA52, UBB, UBTD2, UGT1A1, VAT1, VCL, YBX1, ZEB2, ZFC3H1, ZG16, ZMYND8

Column: Table_1.xlsx-Neuroepithelial_Cells-HGNC_ID
Caption: clusters, which are defined by the correlative co-expression of a list of marker genes (**Supplementary Table 1**)  Click here for additional data file
Genes (153): ACTG1, ACVR2A, ADGRL2, AFDN, AHCYL1, AHNAK, AKAP9, ANTXR1, APBB2, APP, ARHGAP32, ARHGEF12, ARHGEF38, ATP1A1, ATP1B1, BAZ2B, BTG1, CAMK2G, CAPN2, CARD14, CCND1, CD74, CD81, CERS2, CHD2, CHD6, CHST11, CLASP1, CLDN4, CLK4, COL1A1, COL1A2, DCBLD1, DENND4C, DGKH, DHRS11, DIAPH1, DSCAML1, DST, ECE1, EEF1A1, EFS, EPAS1, EPPK1, EPS8L1, ESRP1, ESRRG, ESYT2, EYA1, F3, FAM13A, FLNA, FMNL1, FOXP1, FST, FTH1, GADD45A, GATAD2A, GATD3, GCM2, GOLGA4, GPATCH8, GPCPD1, GPRIN2, GSAP, HES1, HIF3A, HLA-DQA1, HLA-DQB1, HOOK1, HS6ST1, IGFBP5, IL17RB, ILDR1, KIAA1217, KIDINS220, KRT18, LFNG, LIG3, LIMCH1, LRP1, MAFB, MAGI1, MKNK2, MYO1B, MYO9B, NEDD4L, NEURL1, NFYC, NIBAN2, NOTCH1, NRARP, NUCLEOLIN, OGT, PAPPA, PAX9, PDE7A, PDK4, PIK3R3, PKDCC, PLCD4, PLEKHA6, PLEKHA7, PLEKHH3, PLXDC2, PPIA, PRKAG2, PROSER2, PSAP, PTPN22, QKI, RALGAPA2, RBMS1, RCAN1, RGL2, RHCG, RICTOR, RPL35, RPS14, RPS17, RPS6KB1, RPSA, RUNX3, RYK, SATB1, SBNO2, SDC2, SEMA4F, SGK2, SLC12A7, SLC39A14, SLC4A4, SLC6A6, SLC8A1, SORBS3, SORL1, SOX4, SPARC, SPTBN2, SREK1, SRMS, SSH2, SYCP2L, SYNE2, THRB, TNNC2, TOP1, TRIM52, TRPV6, ULK1, VMP1, ZFR, ZNF385B

Column: Table_1.xlsx-Monocyte_Cells-HGNC_ID
Caption: clusters, which are defined by the correlative co-expression of a list of marker genes (**Supplementary Table 1**)  Click here for additional data file
Genes (198): ABCA1, ABCA12, ABHD12, ACP2, ACSBG2, ACVR2A, ADAM17, ADCY7, ADGRF1, ADGRG3, AHNAK, AKAP13, AMBRA1, ANXA3, APOE, APP, ARHGAP17, ARHGAP35, ARHGEF6, ASPG, ATP11C, ATP1B1, BICD2, BNIPL, C1QA, CASP6, CAST, CCL19, CD4, CD40, CDC42BPA, CDC42BPB, CDH1, CEBPA, CELF2, CERK, CGNL1, CLDN7, CLIC1, CMTM7, CNDP2, COL1A1, COL1A2, COL4A1, CPT1A, CSF1R, CSF3R, CTSA, CTSB, CTSD, CTSS, CXADR, CYTH1, DDX5, DENND1B, DENND4C, DIAPH1, DLG1, DSP, ELF3, ELOVL7, EPAS1, EPB41L3, EPHX2, EPPK1, ERN1, ESRP1, ESYT2, ETNK1, EVPL, EZR, F3, FBXO8, FCER1G, FLNA, FMNL1, FNBP1, FNDC3B, FOXI1, FYB1, GATA2, GATA3, GATD3, GBP1, GCM2, GFPT2, GIMAP7, GIT2, GRHL1, GSAP, H1-0, HIP1R, ID2, IL2RG, IRAK3, IRF8, ITGB2, ITM2B, KDM6B, KIAA1217, KLHL6, KRT14, KRT8, LAMP2, LDLR, LGMN, LRP1, MAFB, MAGI1, MARCO, MATK, MCAM, MFSD1, MID1IP1, MINK1, MPEG1, MPP1, MTM1, MYH9, MYO1B, MYO1F, MYO9B, NCF1, NECTIN2, NET1, NEURL1, NFIB, NFIX, NRXN1, NUGGC, PARP14, PAX1, PDE4B, PGAP1, PINLYP, PLAUR, PLEC, PPM1H, PPP4R2, PROSER2, PRSS27, PSAP, PTPRC, PTPRF, PTTG1IP, QKI, RAB37, RAPGEF6, RGL2, RHAG, RHBG, RHCG, RNF128, RNH1, RTN1, RUFY3, RUNX3, SCARB1, SCEL, SCRIB, SDC2, SEMA4F, SFTPB, SGK2, SGPL1, SH3BGRL3, SLC15A2, SLC25A22, SLC2A1, SLC8B1, SLC9A3, SLCO2B1, SPARC, SPINT2, SPTBN2, ST14, STON2, TAPBP, TASOR2, TBC1D12, TCF3, TEAD3, THRB, TLN1, TMEM86A, TMPRSS4, TNIP1, TP53INP2, TRAF4, TRIM39, TTC39A, TTYH3, UBAC1, VMP1, VSIR, WWC1, ZG16, ZNF513

Column: Table_1.xlsx-Lymphatic_Cells-HGNC_ID
Caption: clusters, which are defined by the correlative co-expression of a list of marker genes (**Supplementary Table 1**)  Click here for additional data file
Genes (366): ABCA12, ACAP1, ACLY, ACSBG2, ACSS2, ADAM28, ADCY2, ADCY7, ADGRF1, ADGRG2, ADRB2, AFDN, AHNAK, AHSA1, AKAP13, ANK3, ANKRD13B, ANKRD44, ANKS1A, ANO1, ANO5, ANXA11, ANXA2, ANXA3, AP3B1, APBB1IP, APOC1, APOE, APOLD1, APP, ARAP1, ARFGEF1, ARHGAP25, ARHGAP28, ARHGAP45, ARHGAP9, ARHGEF2, ASAP2, ATP11B, ATP1A1, ATP1A3, ATP1B1, ATP6V0B, BCAM, BCAP31, BCL7A, BHLHE40, BICD2, BID, BLTP3B, BNIPL, C6orf62, CA4, CACNA1E, CALD1, CALM3, CANX, CAPG, CASP6, CAST, CCDC88A, CCN4, CCND2, CD40, CD53, CD81, CDC42BPA, CGNL1, CLCN3, CLDN3, CLDN4, CLIC1, CLIP1, COL1A1, COL1A2, COL4A1, COX7C, CPNE2, CTNNA1, CTSH, CTSZ, CUX1, CXADR, CYB561A3, DCBLD1, DENND2D, DGAT1, DGKH, DGKZ, DIAPH1, DLG1, DOCK10, DOCK8, DSG2, DSP, EEF1A1, ELF1, ELF3, ELMOD3, EML3, EPAS1, EPB41L2, EPHX2, EPPK1, EPRS1, EPS8L1, EPSTI1, ERMP1, ESRP1, ESYT2, ETNK1, EVPL, F3, FAM43A, FBXO8, FES, FMNL1, FNBP1, FNBP1L, FOXI1, FRYL, FUCA1, FYB1, GALNT4, GATA2, GATA3, GBP1, GCM2, GFPT1, GFPT2, GIMAP7, GIT2, GNAI3, GNAS, GOLGA4, GPCPD1, GPR141, GPSM3, GRHL1, GRK6, H3-3A, HELZ2, HEXB, HIPK2, HLA-DQA1, HOOK1, HSD17B12, HSP90AB1, HSP90B1, HSPA5, HSPA8, ID1, ID2, IFI30, IL10RB, IL12B, IL17C, IL17REL, IL18, IL22RA2, INKA1, IQSEC1, IRAK3, IRF7, ITGA1, ITGB2, ITM2B, KANSL3, KARS1, KIAA1217, KLC1, KMT2C, KRT14, KRT8, LARP6, LDLR, LIPH, LITAF, LMO7, LYG2, MAGI1, MAL, MAN2A1, MAP3K14, MAP4K1, MAP7D1, MATK, MGLL, MMS19, MPEG1, MR1, MTMR10, MTPN, MYO1B, MYO6, MYOF, NAMPT, NAV1, NCF1, NCOA4, NCOR2, NDRG3, NEURL1, NFIB, NFIX, NFKBIE, NFKBIZ, NFYC, NHERF1, NIBAN1, NOD1, NQO1, OSBPL9, OSTF1, OXR1, PARD3B, PAWR, PAX1, PDCD4, PIK3C2A, PIK3R1, PINLYP, PIP5K1B, PITPNC1, PKN1, PLAUR, PLCG1, PLCG2, PLEC, PLEKHG7, PLEKHH3, PLK3, PNN, POU2F3, PPARGC1B, PPL, PPM1A, PPP1R12C, PPP1R13L, PPP4R2, PRKAG2, PRKD2, PROSER2, PROX1, PRSS27, PRSS33, PSTPIP2, PTPN22, PTPRF, PTPRJ, PTTG1IP, RAB37, RAB5B, RABGAP1L, RAC2, RALGAPA1, RAP1GAP, RAP2B, RASAL2, RBM39, RGL2, RGS13, RHAG, RHBG, RHCG, RHOA, RNF213, RNH1, RPL15, RPL18, RPL24, RPL27A, RPL31, RPL35, RPL4, RPL5, RPL7A, RPS16, RPS2, RPS23, RPS25, RPS27, RPS3, RPS5, RPS6, RPSA, RTN1, S100A10, SACK1G, SACS, SAMD12, SAMD9, SASH3, SCEL, SDC4, SEMA6A, SERBP1, SFTPB, SGK2, SH2D6, SH3BP5, SH3KBP1, SIRAL1, SLA, SLC12A9, SLC25A3, SLC6A7, SLC8B1, SLC9A3, SLCO2B1, SLK, SMARCD2, SOX17, SPARC, SPI1, SPIC, SPINK1, SPINT2, SPNS2, SPTBN2, SRGAP2, SSC4D, SSUH2, ST14, STARD3, STAT3, STIM1, STKLD1, STRN, SYNGR2, SYNPO, TAMALIN, TAPBP, TBR1, TEAD3, TET3, TFAP2C, TFRC, TLN1, TMEM184A, TMEM63A, TNFSF13B, TNS1, TP53INP2, TPST2, TRAF4, TRIM52, TYK2, UBAC1, UBTD2, USP6NL, VAMP8, VASP, VMP1, WAS, WASL, WWC1, XBP1, XKR8, YBX1, ZC3H12D, ZDHHC9, ZFP36L1, ZG16, ZMYND8, ZNF513

Column: Table_1.xlsx-MRCs_SW-HGNC_ID
Caption: clusters, which are defined by the correlative co-expression of a list of marker genes (**Supplementary Table 1**)  Click here for additional data file
Genes (192): ACSS1, AKAP13, AKT2, APBB2, ARHGAP32, ATP1A1, ATP1B1, ATP2A2, ATP5F1B, BCAM, BLTP3B, CAMK1G, CDK18, CFTR, CGNL1, CIRBP, CLDN4, COL1A1, COL1A2, COL4A1, COL4A6, CPEB3, CPT1A, CS, CSDC2, DLC1, DLL4, DLST, EEF1A1, EEF1B2, EFNA5, EHD1, ELOVL1, ENO1, ENPP6, ESYT2, EXOC3L2, FAM222A, FMNL1, FOXI1, GAPDH, GCM2, GM2A, GNE, GOLGA4, GOT1, GPATCH8, GPR61, GRTP1, HBE1, HBZ, HEPACAM2, HK1, HYAL2, IDH2, IQCB1, KCNJ15, KIF13B, KIF21A, LDHB, LIMA1, MAGI1, MAPKAP1, MAST4, MDH1, MPC2, MTSS1, MYL9, MYO19, MYO1B, MYO6, NACA2, NDRG2, NDRG3, NEDD4L, NFYC, NME2, NRBP1, ODC1, PCSK5, PFN1, PIK3R3, PITPNC1, PKN1, PLP2, PNPLA6, PPARGC1B, PPP2R5A, PRELID1, PRKD3, PRLR, PTMA, PTPN4, PTPRF, RABEP2, RALGAPA2, RAPGEF5, RASSF3, RFX7, RHAG, RHBG, RHCG, RICTOR, RNH1, RPL10A, RPL11, RPL12, RPL13, RPL13A, RPL14, RPL17, RPL18, RPL19, RPL21, RPL22, RPL23, RPL23A, RPL24, RPL26, RPL27A, RPL28, RPL31, RPL32, RPL34, RPL35, RPL35A, RPL36, RPL36A, RPL37, RPL37A, RPL38, RPL39, RPL4, RPL5, RPL6, RPL7, RPL7A, RPLP0, RPLP1, RPLP2, RPS10, RPS11, RPS12, RPS13, RPS14, RPS15A, RPS16, RPS19, RPS20, RPS23, RPS24, RPS25, RPS26, RPS27, RPS27A, RPS28, RPS3, RPS4X, RPS6, RPS7, RPS8, RUNX3, S100A10, SAT1, SCRIB, SGK2, SIK2, SLC11A2, SLC12A2, SLC25A23, SLC25A3, SLC2A4, SLC44A4, SLC4A1, SLC9A3, SSTR5, STXBP5, SWAP70, SYDE2, TMSB10, TMX2, TNS3, TOB1, TP53INP2, TPT1, TRIM35, TRIM52, UBA52, UBE2W, VDAC2, VDR, WNK4

Column: Table_1.xlsx-Epithelial_Cells_2-HGNC_ID
Caption: clusters, which are defined by the correlative co-expression of a list of marker genes (**Supplementary Table 1**)  Click here for additional data file
Genes (76): ABCA2, ABCC3, ADGRF3, ALOX12, ALOX5, APOLD1, ARHGAP9, ATP11C, ATP1B1, AVIL, BCAM, C8orf44-SGK3, CAPN2, CGNL1, CLDN3, COL1A1, COL1A2, DGKZ, EHF, ELF3, EML2, ESYT2, ETNK1, FAM167A, FLNA, FMNL1, FSCN1, GATD3, GNAL, GRK5, HELZ2, INPP5B, IRAG1, ITM2B, ITPRID1, LPCAT2, LTC4S, MBNL2, MCF2L, MORC4, MYO1B, MYOF, NDRG3, NFKBIZ, OTOA, PCDH11X, PDE4B, PDE7A, PICALM, PKN1, PLCB1, PLCG2, PLD1, PLEKHG3, PTPRJ, PURG, QKI, RALGAPA2, RAP1GAP2, RGL2, SIK1, SORL1, SOX13, SOX8, SPRY2, SREK1, SRRM1, SYNGR2, THRAP3, TMPRSS4, TOM1L2, TOR4A, TRPM4, TSPAN1, TUBA1A, ZG16

Column: Table_1.xlsx-Dendritic_Cells-HGNC_ID
Caption: clusters, which are defined by the correlative co-expression of a list of marker genes (**Supplementary Table 1**)  Click here for additional data file
Genes (237): ABCA12, ABCB1, ABHD12, ACIN1, ACP2, ACTR3, ACVR2A, ADA, ADGRF1, AFDN, AKAP13, ANKRD44, ANKRD52, ANXA3, APOE, APP, ARF6, ARHGAP17, ARHGAP27, ARHGAP35, ARHGAP45, ARHGAP5, ARHGEF12, ARHGEF2, ARHGEF6, ATP1A1, ATP1A3, ATP1B1, ATP6V0B, ATP8B1, BCAM, BGLAP, BIRC2, CACNA1E, CANX, CARD11, CASP6, CAST, CBL, CCL19, CCND1, CD53, CD59, CDC42BPA, CDH1, CELF2, CGNL1, CLCN5, CLDN4, CLDN7, CLIC1, CNKSR1, COL1A1, COL1A2, COL4A1, CORO1A, CPT1A, CREBZF, CTNNA1, CTSB, CTSL, CXADR, CYRIA, DDX5, DENND1B, DLG1, DNMT3A, DOCK10, DSG2, DSP, EEF2, EIF3CL, ELF3, ELOVL7, EPAS1, EPCAM, EPHX2, EPPK1, EPS8L1, ERN1, ESRP1, ETNK1, EZR, F11R, F3, FAM133B, FBRSL1, FBXO8, FCER1G, FLOT2, FLT3, FMNL1, FNBP1, FNIP1, FOXI1, FYB1, GALNT4, GATA2, GATA3, GATD3, GGT1, GIMAP7, GPATCH8, GRHL1, GRN, GSAP, HIP1R, HYAL2, ID1, ID2, IFI30, IL12B, IL2RG, ILDR1, IRF8, ITGAE, ITGAL, ITGB2, ITM2B, KDM2B, KIAA1217, KLHL6, KRT14, LCP1, LDLR, LIPH, LMNA, LMNB2, LRRFIP1, MAGI1, MAP3K14, MDH1, MID1IP1, MORC4, MPEG1, MR1, MYH11, MYL6, MYO1B, MYO1F, MYO9B, NCOR2, NDRG3, NET1, NEURL1, NFIB, NFIX, NRXN1, NUGGC, PAWR, PDE4B, PFN1, PHF21A, PICALM, PLAT, PLCG2, PLD1, PLEC, PPARGC1B, PPFIBP2, PPIB, PPM1H, PPP1R13L, PPT2, PROSER2, PRSS27, PRSS33, PSAP, PTPN22, PTPRC, PTPRF, PTPRK, PTPRS, PYGB, QKI, RAB37, RAC2, RAI14, RAPGEF6, RBMS1, RGL2, RGS13, RHAG, RHBG, RHCG, RNF213, RNH1, RRAS, RUFY3, RUNX3, SAMD9, SCEL, SDC2, SEMA4F, SFTPB, SGK2, SH3KBP1, SLC2A1, SLC6A7, SLC9A3, SLCO2B1, SPARC, SPI1, ST14, STX3, SYNE1, TASOR2, TEAD3, TIA1, TLN1, TMEM268, TMEM86A, TNFAIP2, TNIK, TNIP2, TNRC6C, TP53INP2, TPM4, TRAF4, TRIM39, TRIO, TRPV1, TTC31, TUBB4B, TWF1, TYK2, URGCP, VAMP8, VASP, VMP1, VRK2, WAS, WDFY4, WWTR1, XCR1, ZG16, ZNF366

Column: Table_1.xlsx-Accessory_Cells-HGNC_ID
Caption: clusters, which are defined by the correlative co-expression of a list of marker genes (**Supplementary Table 1**)  Click here for additional data file
Genes (279): ABCB6, ACO2, ACSL1, ACSS2, ACTG1, ACTN1, ACTN4, ADGRF1, ADSS2, AFDN, AHCYL1, AHNAK, APBB2, APOE, APOLD1, ARHGAP32, ARID3A, ARRDC3, ATP1A1, ATP1B1, ATP5F1A, B4GALT6, BAZ2B, BCL2L11, BICD2, CA2, CALM3, CAMSAP3, CAPN2, CASK, CD74, CDC14A, CDC42BPA, CDH26, CELF2, CGNL1, CIRBP, CLCN2, CLDN4, CLDN8, COL1A1, COL1A2, COQ4, COX4I1, CPEB4, CPT1A, CRYBG3, CS, CTSH, DAZAP1, DBNL, DDX5, DENND4C, DIAPH2, DMRT2, DNAJC13, DPF1, DSP, DST, EEF1A1, EHD1, EHD4, ELOVL1, ENO1, EPAS1, ERMP1, ESRP1, ESYT2, FAM13A, FAM149B1, FLNA, FMNL1, FOXI1, FOXN2, FOXP1, FZR1, GATA3, GATD3, GLUD1, GOLGA4, GOT1, GPCPD1, GPR61, GPRC5C, GRHL1, GRK5, GSTP1, HBE1, HBZ, HEPACAM2, HK1, HLA-DQB1, HOOK1, HSPA1B, HSPA8, ID1, ID2, IFI30, ILDR1, IQCB1, IQGAP2, KAT2B, KATNA1, KAZN, KCNJ15, KDM5B, KIAA1217, KLF11, KRT8, LAPTM4A, LARP1, LDHB, LDLR, LGALS9B, LIMA1, LLGL2, LMO7, LPCAT1, LRBA, LSR, MAGI1, MAN1A1, MAP4K1, MAPKAP1, MAST4, MET, MID1IP1, MTX2, MYO19, NDRG2, NDRG3, NECTIN2, NEURL1, NF2, NFAT5, NFIX, NFKBIZ, NFYC, NLRC5, NPC1, NQO1, NRBP1, ODC1, OGT, PAFAH1B1, PARD6B, PAWR, PDE3B, PDHB, PDK4, PFKP, PIK3R3, PINLYP, PITPNC1, PKN1, PKN2, PLCG1, PLEKHA6, PLEKHG7, PLXNB2, PNPLA6, PPARGC1B, PPFIBP2, PPIA, PPIP5K1, PPP3CA, PRKAA2, PRLR, PRSS27, PTMA, PTPN22, PTPRF, PTPRG, RAB11FIP3, RACK1, RALGAPA2, RAP1GAP2, RBBP8NL, RCAN2, RGL2, RGS4, RHCG, RNF128, RNF13, RPL10A, RPL12, RPL14, RPL15, RPL17, RPL18, RPL21, RPL22, RPL23, RPL23A, RPL24, RPL3, RPL35, RPL35A, RPL36, RPL36A, RPL37, RPL37A, RPL38, RPL39, RPL4, RPL6, RPL7, RPL7A, RPLP0, RPLP1, RPS11, RPS12, RPS14, RPS17, RPS19, RPS20, RPS23, RPS24, RPS25, RPS26, RPS27, RPS5, RPS6, RPS6KB1, RPS7, RPS8, RTF1, SAMM50, SAT1, SBNO2, SCARB2, SCRIB, SEMA4F, SERBP1, SGK2, SIK1, SIK2, SLC12A9, SLC17A7, SLC25A22, SLC25A23, SLC25A3, SLC26A6, SLC30A9, SLC44A4, SLC4A4, SLC6A13, SLC6A6, SLC9A3, SLC9A6, SLCO2B1, SNX5, SPARC, SPNS2, SSTR5, ST14, TBC1D4, THRB, TMEM87A, TMPRSS4, TMSB10, TMX2, TOP1, TP53INP2, TRAF6, TRIB2, TRIM35, TRIM52, TRIP10, TXNIP, UBE2W, UPK3A, URGCP, USP24, USP47, VDR, VEZT, WNK4, ZCCHC2
